Paper: PMC3514149
Gene lists read by software from the paper's tables and supplementary files (Rummagene). Names were converted to human gene symbols, whatever the organism studied; row order is not kept.

Column: 1471-213X-12-33-S5.pdf-0-Unnamed_1
Caption: TE or embryonic stem cells in the mouse [29-32] or human [33-38] (Additional file **5**)  Additional file 5Differences in expression between inner cell mass (ICM) and trophectoderm (TE) for genes considered as being characteristically expressed by ICM and TE in human or mouse  Click here for file
Genes (13): PCDHB7, HSD3B1, POU5F1, TFRC, EI24, GJC1, AMD1, MTCH2, SMAD5, ITGA6, ASCL2, RHPN2, CLDN10

Column: 1471-213X-12-33-S5.pdf-0-Unnamed_4
Genes (11): ESRRB, SCD, PDPN, IFITM2, LEFTY1, CELSR2, CYP2S1, LHCGR, PYGB, FOXD3, STAG2

Column: 1471-213X-12-33-S5.pdf-0-Unnamed_5
Genes (10): FOXH1, STAT3, MSX2, ZBTB34, PEG3, IGF2R, RAB12, FGFR2, SIN3B, DAB2

Column: 1471-213X-12-33-S5.pdf-0-Unnamed_6
Genes (12): GCM1, IL17RA, ZC3HAV1, OCLN, RAB5C, SLIT3, GATA2, DDX3X, MAP3K3, PEX3, CGB1, TACC1

Column: 1471-213X-12-33.pdf-6-Gene_symbol; 1471-213X-12-33.nxml--Gene_symbol
Caption: be important for segregation of ICM and TE lineages and subsequent TE differentiation (Table **4**)  Differences in expression between ICM and TE for genes involved in segregation of ICM and TE in miceaCDX2ELF5GATA3EOMESNANOGPOU5F1SALL4SOX2TEAD4YAP1
Genes (10): SOX2, EOMES, GATA3, POU5F1, YAP1, TEAD4, NANOG, CDX2, SALL4, ELF5
